Paper: PMC12551315
Source: Rummagene, which extracts columns of genes from supplementary tables. Genes are given as human symbols even where the study used another organism, and not in the table's order.

Column: 13073_2025_1563_MOESM2_ESM.xlsx-Table_S26_diamonds_lof_mis_chi-Unnamed_12
Genes (12): BRD10, CCIN, KIF24, MOB3B, MYORG, RANBP6, RIC1, RUSC2, SMARCA2, TAF1L, TOPORS, UBAP1

Column: 13073_2025_1563_MOESM2_ESM.xlsx-Table_S27_diamonds_lof_mis_fug-Unnamed_12
Genes (6): GLIS3, KANK1, MOB3B, RUSC2, SMARCA2, TAF1L

Column: 13073_2025_1563_MOESM2_ESM.xlsx-Table_S41_Final_24_Genes-Table_S41_Top_Priority_9p_Genes_in_9p_Deletion_Syndrome_Based_on_Genomic_Datasets
Genes (24): AK3, BRD10, CD274, CDC37L1, DMRT1, DMRT2, DMRT3, DOCK8, GLIS3, JAK2, KANK1, KDM4C, PLPP6, PTPRD, PUM3, RANBP6, RCL1, RFX3, RIC1, SLC1A1, SMARCA2, UHRF2, VLDLR, ZNG1A
